Source: Rummagene, which extracts columns of genes from supplementary tables. Genes are given as human symbols even where the study used another organism, and not in the table's order.

Genes (20): APOB, APOC2, APOH, C8A, C8B, CPB2, CPS1, CYP2C9, CYP2E1, CYP3A7, FABP1, HPX, HRG, RDH16, SERPINA7, SERPINC1, SERPIND1, SLC22A1, SLC27A5, VTN
Column: 1471-2164-11-305.nxml--Locuslink_Symbol
Caption: For liver tissue, the top-ranking genes are listed in Table **4**  Top 20 liver-specific genesHPXSERPIND1SLC22A1SERPINC1RDH16APOC2CYP2E1SERPINA7CYP2C9CYP3A7C8BC8AVTNAPOHCPS1CPB2HRGAPOBFABP1SLC27A5

Paper: PMC2885367
